Paper: PMC13623971
Source: Rummagene, which extracts columns of genes from supplementary tables. Genes are given as human symbols even where the study used another organism, and not in the table's order.

Column: 41467_2026_77063_MOESM3_ESM.xlsx-Filtered_BFDR_0_01-PreyGene
Genes (14): CCT2, CCT5, CCT7, CHUK, CSNK1A1L, CYLD, DNAJA2, GAPVD1, IKBKG, LRRC49, OIP5, SPATA2, SPATA2L, UBE2O
